Paper: PMC8301581
Source: Rummagene, which extracts columns of genes from supplementary tables. Genes are given as human symbols even where the study used another organism, and not in the table's order.

Column: CTS-14-1490-s003.docx-0-Gene
Caption: mitosis‐related 12 gene significantly associated with VCR LC50 in two different patient cohorts (Table **S1**)  Tables S1‐S4  Click here for additional data file
Genes (10): COL5A1, GIMAP5, KIF2A, PAFAH1B1, SF3A1, SNU13, TBCC, TUBB4B, UBE2M, WDR5B

Column: CTS-14-1490-s003.docx-1-Gene_symbols; CTS-14-1490-s003.docx-2-Gene_symbols
Caption: mitosis‐related 12 gene significantly associated with VCR LC50 in two different patient cohorts (Table **S1**)  Tables S1‐S4  Click here for additional data file
Genes (10): ABCB1, ABCC1, ABCC10, ABCC2, ABCC3, B2M, CYP3A5, GAPDH, SNU13, TUBB1
